Gene lists read by software from the paper's tables and supplementary files (Rummagene). Names were converted to human gene symbols, whatever the organism studied; row order is not kept.

Genes (5): MUC20, MUC4, RUBCN, TFRC, TNK2
Column: 1756-0500-4-225-S1.XLS-Ark1-Unnamed_1; 1756-0500-4-225.nxml--Gene
Caption: mRNA sequences from either human and/or pig of the five candidate genes TFRC [GenBank: NM_2**1**]  Additional file 1Complete list of primer sequences, amplicon sizes and amplicon coverage  Click here for file

Paper: PMC3160978
